Paper: PMC7542431
Gene lists read by software from the paper's tables and supplementary files (Rummagene). Names were converted to human gene symbols, whatever the organism studied; row order is not kept.

Column: 41467_2020_18853_MOESM4_ESM.xlsx-Figure2-Panel_A
Genes (16): EMX1, DNMT1, PRKAG3, OPN1SW, PPP1R12C, BUB1B, GAA, GRK1, CXCR4, CEL, VEGFA, MAPRE1, OMP, IRAK4, FANCF, MIP

Column: 41467_2020_18853_MOESM4_ESM.xlsx-Figure2-Panel_B
Genes (16): PPP1R12C, GAA, OMP, GRK1, CXCR4, IRAK4, EMX1, OPN1SW, CEL, BUB1B, MAPRE1, PRKAG3, MIP, FAM163A, FANCF, VEGFA
